Gene lists read by software from the paper's tables and supplementary files (Rummagene). Names were converted to human gene symbols, whatever the organism studied; row order is not kept.

Genes (6): SOX9, TIMP2, FMOD, COL6A1, PDGFRB, ACAN
Column: main.pdf-4-Gene_ID

Genes (8): SMAD4, SMAD1, COL2A1, RUNX2, COL1A1, SMAD2, SMAD3, SOX9
Column: main.nxml--GeneID
Caption: SOX9 levels were not altered significantly (Figure 2M). Real-time RT-PCR (for primer sequences, see **Table 1**)  Primer SequencesSMAD1SMAD2SMAD3SMAD4TGF-β3RUNX2COL1A1COL2A1SOX9β2M

Paper: PMC4235742
